Source: Rummagene, which extracts columns of genes from supplementary tables. Genes are given as human symbols even where the study used another organism, and not in the table's order.

Genes (2028): AAAS AAMP AAR2 AASS AATF ABCC4 ABCE1 ABCF2 ABHD14B ABRAXAS2 ACACA ACAD9 ACADM ACAT1 ACAT2 ACBD3 ACIN1 ACLY ACO1 ACOT8 ACOT9 ACSL1 ACSL3 ACSL4 ACSS2 ACTBL2 ACTG1 ACTN1 ACTN4 ACTR1A ACTR2 ACTR3 ACYP1 ADAR ADD3 ADH5 ADK ADNP ADPGK ADPRS ADSL AFAP1L2 AFDN AFF4 AFG3L2 AGA AGK AGL AGO2 AGPAT1 AGPS AHCTF1 AHCY AHNAK AHSA1 AIDA AIFM1 AIMP1 AK3 AK4 AKAP1 AKAP12 AKAP17A AKAP8L AKR1A1 AKR1B1 AKR7A2 AKT2 ALAD ALCAM ALDH1A2 ALDH1A3 ALDH1B1 ALDH1L1 ALDH2 ALDH3A2 ALDH6A1 ALDH7A1 ALDH9A1 ALDOA ALDOC ALG5 ALYREF AMPD2 ANKRD17 ANKRD28 ANLN ANP32A ANPEP ANXA1 ANXA11 ANXA3 ANXA4 ANXA5 ANXA6 ANXA7 AP1B1 AP1G1 AP2A2 AP2B1 AP3B1 AP3D1 AP3M1 APAF1 APEH API5 APIP APMAP APOBEC3C APOL2 APPL1 ARCN1 ARF4 ARF5 ARFGAP1 ARFGAP3 ARFGEF2 ARFRP1 ARGLU1 ARHGAP18 ARHGAP29 ARHGDIB ARHGEF2 ARHGEF7 ARIH1 ARL1 ARL3 ARL6IP4 ARL6IP5 ARPC1A ARPC2 ARPC3 ARPC5 ARPC5L ARRB1 ASAP1 ASPH ASS1 ATAD3A ATG3 ATIC ATP2A2 ATP2C1 ATP5MF-PTCD1 ATP5MG ATP5MK ATP5PO ATP6V0D1 ATP6V1B2 ATXN10 ATXN2 AUP1 B2M BAIAP2 BAIAP2L1 BANF1 BAZ1B BCAP29 BCAT1 BCAT2 BCL10 BCL2L1 BCLAF1 BDH2 BICC1 BLM BLVRA BLVRB BMS1 BOP1 BPNT2 BRD2 BRD4 BRI3BP BRIX1 BSG BST2 BTF3 BUD23 BZW1 C1QBP C6orf132 CA2 CACYBP CALD1 CALR CALU CAND1 CAP1 CAPG CAPRIN1 CAPZA2 CAPZB CARHSP1 CARMIL1 CARS1 CARS2 CASK CASP3 CASP4 CASP6 CASP7 CASP8 CAST CAV1 CAVIN1 CAVIN2 CBFB CBR1 CBR3 CBX3 CCAR2 CCDC124 CCDC86 CCDC93 CCDC9B CCNK CCT3 CCT4 CCT5 CCT6A CCT7 CCT8 CD151 CD2AP CD40 CD44 CD46 CD47 CD58 CD59 CD63 CD70 CD9 CDA CDC123 CDC23 CDC34 CDC40 CDC42BPB CDC42EP1 CDC50A CDC5L CDCP1 CDH2 CDK12 CDK2 CDK9 CDKN2AIP CDV3 CEBPZ CELF1 CENPB CENPV CEP170 CES2 CFDP1 CFL1 CFL2 CHCHD4 CHD4 CHERP CHORDC1 CHTOP CIAO1 CIAPIN1 CKAP4 CLASP1 CLCN7 CLDN1 CLGN CLIC3 CLIC4 CLIP1 CLIP2 CLPTM1 CLPX CLTA CLTB CLTC CMAS CMBL CMPK1 CMTR1 CMYA5 CNBP CNN2 CNN3 CNP CNPY3 COA7 COIL COL1A1 COL4A2 COLGALT1 COMMD2 COMT COPB1 COPB2 COPE COPG1 COPG2 COPS3 COPS8 CORO1C COX20 COX4I1 COX5A COX5B COX6B1 COXFA4 CPD CPNE1 CPNE3 CPNE7 CPPED1 CPQ CPSF3 CPSF6 CPSF7 CPT1A CPT2 CRIP1 CRIP2 CRMP1 CROCC CRYAB CRYZ CSDE1 CSE1L CSK CSRP1 CSRP2 CSTB CSTF1 CTCF CTH CTNNA1 CTNNA2 CTNND1 CTSA CTSB CTSD CTSS CTSZ CTTN CTU2 CUL1 CUL5 CUTA CWF19L1 CYB5R3 CYC1 CYFIP1 CYGB CYRIA CYRIB DAD1 DAPK3 DARS1 DARS2 DBI DBN1 DBNL DBT DCAF13 DCTN2 DCTN6 DCTPP1 DDAH2 DDB1 DDB2 DDOST DDRGK1 DDX10 DDX17 DDX18 DDX19A DDX20 DDX21 DDX23 DDX24 DDX27 DDX31 DDX39A DDX39B DDX42 DDX46 DDX5 DDX50 DDX52 DDX56 DDX6 DECR1 DEGS1 DEK DENR DFFA DGKA DHCR7 DHRS1 DHRS7B DHX30 DIAPH2 DIDO1 DIMT1 DIS3 DKC1 DLAT DLD DLG1 DLGAP4 DNAJA1 DNAJA2 DNAJB11 DNAJB4 DNAJC10 DNAJC11 DNAJC2 DNAJC21 DNAJC5 DNAJC9 DNM1L DNM2 DNMT1 DNTTIP2 DOCK4 DOCK9 DPF2 DPM1 DPP9 DPYSL2 DPYSL3 DSG2 DSTN DTD1 DTX3L DTYMK DUS3L DUSP3 DUT DYNC1H1 DYNC1I2 DYNC1LI2 DYNLL1 DYNLT1 DYSF EBNA1BP2 EBP ECE1 ECHDC1 ECHS1 ECI2 EDIL3 EEA1 EEF1D EEF2 EEFSEC EFTUD2 EGFR EHD1 EHD2 EHD4 EI24 EIF2A EIF2B1 EIF2B3 EIF2B5 EIF2S2 EIF3A EIF3B EIF3D EIF3G EIF3I EIF3J EIF3K EIF4A2 EIF4B EIF4EBP1 EIF4G1 EIF4G3 EIF5 EIF5B EIF6 ELAC2 ELAVL1 ELOA ELOB ELOC ELOVL5 EMC7 EMD EMG1 EML2 EML4 ENO2 ENOPH1 ENSA EPB41L2 EPB41L3 EPDR1 EPHB2 EPHX1 EPRS1 EPS15L1 EPS8 EPS8L2 ERAP2 ERGIC3 ERH ERLIN2 ESD ESF1 ESYT1 ESYT2 ETF1 ETFB EWSR1 EXOSC1 EXOSC10 EXOSC2 EXOSC3 EXOSC4 EXOSC5 EXOSC7 EXOSC8 EXOSC9 EZR FABP5 FADS2 FADS3 FAF1 FAF2 FAH FAHD1 FAM114A1 FAM120A FAM177A1 FAM3C FARSB FAS FASN FBLIM1 FBXO22 FDFT1 FDPS FDXR FECH FERMT2 FH FHL2 FIP1L1 FKBP10 FKBP2 FKBP3 FKBP4 FKBP5 FKBP8 FLII FLNA FLNB FLNC FLOT1 FLOT2 FMNL1 FMNL2 FN1 FNBP1L FNDC3A FNDC3B FNTA FOSL2 FOXK1 FPR1 FRG1 FSCN1 FSTL1 FTL FTSJ3 FUBP3 FUCA1 FUS FXR1 FXR2 G3BP2 G6PD GAA GALE GALK1 GALNT10 GALNT2 GALNT3 GALNT7 GANAB GAPVD1 GART GATD3 GBE1 GBP1 GBP2 GCA GCLC GCLM GCN1 GCSH GDI2 GEMIN5 GFM1 GFPT1 GFPT2 GGCX GGH GHDC GIGYF2 GIPC1 GJA1 GLB1 GLG1 GLMN GLO1 GLOD4 GLS GMDS GMFB GMPPA GMPPB GMPR GMPS GNAI2 GNAS GNB1 GNB1L GNB4 GNE GNG12 GNL1 GNL2 GNL3 GNPDA1 GNPNAT1 GNS GOLT1B GORASP2 GOT1 GOT2 GPAA1 GPALPP1 GPATCH4 GPD2 GPI GPN1 GPRC5A GPRC5C GPX1 GRB2 GRHPR GRSF1 GRWD1 GSDME GSPT1 GSR GSTO1 GTF2B GTF2F1 GTF2F2 GTF2H1 GTF2I GTF3C4 GTPBP4 GYG1 GYPC GYS1 H1-0 H1-1 H1-10 H1-2 H1-5 H2AX H3-7 H3C15 H4C1 HACD3 HACL1 HACL2 HADH HADHA HADHB HAGH HCFC1 HDAC1 HDAC2 HDAC6 HDGF HDGFL2 HDLBP HEATR1 HEBP1 HEBP2 HEPH HERC4 HEXA HEXB HIBCH HINT2 HK1 HK2 HLA-A HLA-B HLA-C HLA-G HM13 HMBS HMGA1 HMGA2 HMGB3 HMGCL HNRNPA3 HNRNPAB HNRNPC HNRNPD HNRNPDL HNRNPF HNRNPH2 HNRNPH3 HNRNPK HNRNPL HNRNPM HNRNPR HNRNPU HNRNPUL1 HP1BP3 HRAS HSD17B12 HSD17B4 HSD17B7 HSDL2 HSP90AB1 HSP90B1 HSPA14 HSPA2 HSPA4 HSPA4L HSPA8 HSPA9 HSPB1 HSPBP1 HSPD1 HSPE1 HSPE1-MOB4 HSPH1 HUWE1 HYOU1 IARS1 IARS2 ICAM1 IDH2 IDI1 IFI16 IFI35 IFIT1 IFIT3 IFIT5 IFITM3 IGF2BP1 IGF2BP3 IGF2R IGFBP7 IK IL1A IL1B ILF3 IMMT IMP4 IMPA1 IMPDH1 IMPDH2 INF2 INPP1 INTS12 INTS13 IPO11 IPO5 IPO9 IQGAP1 IRF9 ISCU ISG15 ISOC2 IST1 ISYNA1 ITCH ITGA11 ITGA2 ITGA3 ITGAV ITGB1 ITGB4 ITGB5 ITGB6 ITPA ITPK1 ITPRID2 IVD IWS1 JMJD6 JPT1 JUP KANK2 KARS1 KCTD12 KDM1A KHDRBS1 KHSRP KIF20B KIF2A KIF3A KIF3B KIF5B KIFC1 KLC1 KLC4 KLRG2 KPNA1 KPNA2 KPNA3 KPNA4 KPNB1 KRI1 KRR1 KRT18 KYAT3 LACC1 LACTB2 LAMB1 LAMB2 LAMB3 LAMP1 LANCL1 LAP3 LARP1 LARP4 LARP4B LARP7 LARS1 LBR LCP1 LDHA LDHB LEMD2 LETM1 LGALS1 LGALS3BP LGALS8 LIG3 LIPA LLGL1 LLPH LMAN1 LMCD1 LMF2 LMNA LMO7 LONP1 LPCAT2 LPP LPXN LRPPRC LRRFIP1 LSG1 LSM14A LSM14B LSM4 LTA4H LUC7L LUC7L2 LUC7L3 LXN LYAR LYPLAL1 MACF1 MACROH2A1 MAGED2 MAGOHB MAGT1 MAK16 MAP1B MAP1S MAP2K1 MAP2K4 MAP3K3 MAP4 MAP4K4 MAP4K5 MAPK1 MAPK15 MAPK3 MAPRE1 MARCKS MARCKSL1 MAT2B MATR3 MAX MBOAT7 MCCC2 MCM2 MCM3 MCM4 MCM5 MCM6 MCM7 MCMBP MCTS1 MDH2 ME1 ME2 MECP2 MED20 MELTF MEMO1 MEPCE MESD METAP1 METTL2B MFAP1 MGLL MGST3 MIA3 MICAL1 MICALL1 MICOS13 MIF MKI67 MKNK1 MLEC MLH1 MME MMGT1 MMUT MOCS3 MOGS MPC2 MPHOSPH10 MPRIP MPST MPZL1 MRC2 MRE11 MRGBP MRI1 MRPL1 MRPL19 MRPL2 MRPL3 MRPL30 MRPL37 MRPL38 MRPL39 MRPL45 MRPL58 MRPS12 MRPS22 MRPS25 MRPS27 MRPS31 MRPS9 MRTO4 MSH2 MSH6 MSN MT-ND1 MTA1 MTA2 MTAP MTCH2 MTDH MTHFD1 MTHFD1L MTIF2 MTPN MTREX MVP MX1 MYADM MYBBP1A MYDGF MYEF2 MYH14 MYH9 MYL6 MYL9 MYLK MYO1B MYO1C MYO6 MYOF NAA10 NAA15 NAA25 NABP2 NACA NACC1 NADK2 NAE1 NAGK NAMPT NANS NAP1L1 NAP1L4 NAPA NARS1 NASP NAT10 NAT14 NAXE NBN NCAM1 NCAPD2 NCBP1 NCEH1 NCLN NCOA5 NCOR1 NCOR2 NCSTN NDRG1 NDRG3 NDUFA10 NDUFA12 NDUFA13 NDUFA5 NDUFA9 NDUFAF1 NDUFB3 NDUFS1 NDUFS4 NDUFV1 NECAP2 NECTIN2 NEDD4L NEGR1 NELFE NEMF NEXN NF2 NFATC2IP NFKB1 NFKB2 NFXL1 NHSL3 NIBAN1 NIBAN2 NIFK NIP7 NIPSNAP3A NIT2 NKAP NKRF NLE1 NLRP2 NMD3 NME1-NME2 NMI NMT1 NOC2L NOC3L NOL10 NOL11 NOL8 NOL9 NOLC1 NOM1 NOP14 NOP2 NOP56 NOP58 NPC1 NPC2 NPEPL1 NPEPPS NPLOC4 NPM1 NPM3 NQO1 NRCAM NRDC NSA2 NSDHL NSF NSFL1C NSUN2 NT5C2 NT5E NUBP1 NUCKS1 NUCLEOLIN NUDT5 NUFIP2 NUMA1 NUMBL NUP133 NUP153 NUP155 NUP160 NUP205 NUP210 NUP214 NUP37 NUP42 NUP54 NUP58 NUP62 NUP88 NUP93 NUP98 NUTF2 NXN OAS2 OAS3 OAT OCIAD1 OCIAD2 ODR4 OGA OGDH OGFOD1 OGFR OGT OLA1 OPA1 OSBP OSBPL10 OSBPL3 OSBPL8 OTUD4 OXCT1 OXSM OXSR1 P3H1 P4HA1 P4HA2 P4HB PA2G4 PABPC4 PACSIN2 PAFAH1B1 PAFAH1B3 PAICS PAK1IP1 PAK2 PAK4 PALLD PALM PALM2AKAP2 PAPOLA PAPSS2 PARD3 PARD6B PARK7 PARP1 PARP14 PARP9 PARVA PAWR PAX8 PAXX PBK PBXIP1 PCBD1 PCBP1 PCCA PCCB PCK2 PCMT1 PCNA PCNP PCYT2 PDCD11 PDCD6IP PDHA1 PDHB PDHX PDIA3 PDIA4 PDIA5 PDLIM1 PDLIM2 PDLIM4 PDLIM5 PDLIM7 PDP1 PDPR PDS5A PDS5B PDXDC1 PDXK PDXP PEA15 PEBP1 PEF1 PELP1 PFAS PFDN5 PFKL PFKM PFKP PFN1 PFN2 PGAM1 PGAM5 PGD PGLS PGM1 PGM2 PGM3 PGP PGRMC1 PGRMC2 PHACTR4 PHB1 PHB2 PHC3 PHF14 PHF3 PHF6 PHGDH PHLDB2 PHPT1 PI4K2A PICALM PIEZO1 PIK3C3 PIN1 PIP4K2C PITPNA PITRM1 PKM PKP2 PLAA PLAUR PLCB4 PLCG1 PLCG2 PLD3 PLEC PLIN3 PLOD1 PLOD2 PLOD3 PLP2 PLRG1 PLS1 PLS3 PLSCR1 PLXNB2 PML PMPCA PMVK PNISR PNN PNP PNPLA4 PNPO PNPT1 POFUT1 POGLUT1 POGLUT3 POLA1 POLA2 POLD1 POLD2 POLD3 POLR1A POLR1F POLR2H POP1 POR PPA1 PPA2 PPAT PPIB PPID PPIF PPIL1 PPIL4 PPME1 PPP1CA PPP1CB PPP1CC PPP1R13L PPP1R7 PPP2CB PPP2R1A PPP2R2A PPP2R5D PPP4C PPP4R3A PPP5C PPP6R1 PPP6R3 PPWD1 PRCC PRCP PRDX3 PRDX4 PRDX5 PRDX6 PREB PREP PRKAA1 PRKAB1 PRKAG1 PRKAR1A PRKCA PRKCD PRKDC PRKRA PRMT1 PRMT3 PRMT5 PROCR PRP4K PRPF19 PRPF3 PRPF38B PRPF4 PRPF40A PRPF6 PRPF8 PRPS1 PRPS2 PRPSAP1 PRPSAP2 PRRC2A PRRC2C PSAP PSIP1 PSMA2 PSMA3 PSMA4 PSMA5 PSMA6 PSMB1 PSMB2 PSMB6 PSMB7 PSMC3 PSMC4 PSMC5 PSMC6 PSMD1 PSMD11 PSMD2 PSMD3 PSMD4 PSMD5 PSMD7 PSMD8 PSME1 PSME2 PSME4 PSMG1 PSMG2 PSPC1 PSPH PTBP1 PTBP3 PTCD3 PTDSS1 PTDSS2 PTGES3 PTGIS PTGR1 PTK7 PTPN1 PTPN11 PTPN12 PTPN2 PTPN23 PTRH2 PUDP PUF60 PUM3 PURA PURB PUS7 PXDN PXN PYCR1 PYCR2 PYGB PYM1 QDPR QKI QNG1 QPRT RAB10 RAB11FIP1 RAB1B RAB21 RAB23 RAB32 RAB34 RAB35 RAB3GAP1 RAB5A RAB5B RAB5C RAB5IF RAB6A RAB7A RAB8A RABGGTB RABL6 RAC2 RACK1 RAD21 RAD23B RAD50 RAE1 RAI14 RALA RALB RALY RAN RANBP1 RANBP2 RANBP3 RANGAP1 RAP1B RAP1GDS1 RAP2C RAPH1 RARS1 RBBP4 RBBP6 RBM10 RBM12 RBM12B RBM14 RBM17 RBM22 RBM25 RBM26 RBM27 RBM28 RBM3 RBM33 RBM39 RBM7 RBMS1 RBMS2 RBP1 RCC1 RCL1 RDH11 RDH14 RECQL REEP4 REPIN1 RETSAT RFC1 RFC4 RFTN1 RFXAP RHEB RHOC RHOF RHOT1 RHOT2 RIC8A RIF1 RIGI RIMOC1 RIOK1 RIOK3 RIPOR1 RLIG1 RMDN3 RNASEH2A RNF114 RNF20 RNF213 RNF5 RNH1 RNMT RNPEP RNPS1 RO60 ROMO1 RPA1 RPL10 RPL11 RPL15 RPL18 RPL19 RPL21 RPL22 RPL24 RPL27A RPL28 RPL29 RPL3 RPL31 RPL32 RPL35A RPL36AL RPL37 RPL38 RPL4 RPL5 RPL6 RPL7 RPL8 RPL9 RPLP1 RPLP2 RPP40 RPRD2 RPS14 RPS15A RPS17 RPS18 RPS19 RPS2 RPS21 RPS23 RPS24 RPS25 RPS27 RPS28 RPS29 RPS3 RPS4X RPS6 RPS7 RPS8 RPSA RRAD RRAS RRAS2 RRBP1 RRM1 RRM2B RRP1 RRP12 RRP15 RRP1B RRP8 RRP9 RSF1 RSL1D1 RSL24D1 RSRC2 RSU1 RTCA RTF1 RTF2 RTN3 RTN4 RTN4IP1 RUVBL2 RWDD1 RYBP S100A10 S100A11 S100A16 S100A6 SAE1 SAFB SAFB2 SAMD1 SAMD9 SAP30BP SART1 SART3 SCAF1 SCAF11 SCAF4 SCAMP1 SCAMP2 SCAMP3 SCAMP4 SCARB2 SCFD1 SCP2 SCRN2 SCYL1 SCYL2 SDCBP SDHA SEC11A SEC13 SEC22B SEC23B SEC24A SEC24D SEC61B SEC62 SEC63 SEH1L SELENOI SERPINB1 SERPINB2 SERPINB6 SERPINB8 SETD7 SF1 SF3A1 SF3A2 SF3A3 SF3B1 SF3B2 SF3B4 SF3B5 SFPQ SFSWAP SGPL1 SGPP1 SH3BGRL SH3GL1 SH3GLB1 SH3GLB2 SH3KBP1 SHFL SHMT1 SHMT2 SIPA1L1 SLAIN2 SLC12A2 SLC16A3 SLC16A7 SLC1A4 SLC1A5 SLC25A1 SLC25A13 SLC25A22 SLC25A24 SLC25A3 SLC25A5 SLC25A6 SLC26A2 SLC2A1 SLC35F2 SLC38A1 SLC38A2 SLC38A5 SLC39A7 SLC3A2 SLC44A1 SLC44A2 SLC7A5 SLC9A1 SLFN5 SLK SLTM SMAD3 SMARCA5 SMARCC2 SMC1A SMC2 SMC3 SMC4 SMCHD1 SMG1 SMNDC1 SMPD4 SMYD5 SND1 SNRNP200 SNRNP40 SNRPA1 SNRPB2 SNRPD3 SNRPE SNTB1 SNW1 SNX1 SNX12 SNX2 SNX3 SNX5 SNX9 SOAT1 SOD1 SOD2 SON SORD SORT1 SP100 SPARC SPART SPATS2 SPATS2L SPCS1 SPECC1 SPOUT1 SPR SPTAN1 SPTBN1 SQOR SQSTM1 SRBD1 SRC SRFBP1 SRI SRM SRP14 SRP54 SRP68 SRP9 SRPK1 SRPK2 SRPRA SRPRB SRRM1 SRRM2 SRRT SRSF11 SRSF4 SRSF5 SRSF6 SRSF9 SSBP1 SSR4 SSRP1 STAM STAM2 STAMBP STAT1 STAT2 STAT3 STAU1 STEAP3 STK10 STK24 STK39 STK4 STMN1 STMN2 STOM STRAP STT3A STX6 STX7 STXBP1 SUB1 SUCLA2 SUCLG1 SUGT1 SUMF2 SUN1 SUN2 SUPT16H SUPT4H1 SUPT5H SUPT6H SUPV3L1 SURF6 SYNCRIP SYNJ2 SYNPO SYPL1 TACC3 TACO1 TAF15 TAGLN TAGLN2 TAMM41 TAOK1 TAP1 TAP2 TAPBP TARDBP TARS1 TBC1D10A TBC1D15 TBC1D23 TBCD TBCE TBK1 TBL1XR1 TBL2 TBL3 TCEA1 TCERG1 TCOF1 TECR TES TEX10 TEX264 TF TFCP2 TFPI2 TGFB1I1 TGM2 TGOLN2 THAP5 THOC2 THOC3 THOC5 THOP1 THRAP3 THY1 TIAL1 TIGAR TIMM22 TIMM44 TIMM50 TIMM9 TJP1 TKT TLN1 TM7SF2 TM9SF3 TM9SF4 TMA16 TMCC3 TMCO1 TMED10 TMED8 TMEM11 TMEM126A TMEM165 TMEM192 TMEM205 TMEM214 TMEM245 TMEM263 TMEM87B TMF1 TMOD3 TMSB4X TMX2 TNFAIP2 TNPO1 TNPO3 TNRC6B TNS3 TOM1L2 TOMM34 TOMM40 TOMM70 TOP1 TOP1MT TOR1AIP1 TOR1AIP2 TP53 TP53I11 TP53I3 TPD52L1 TPD52L2 TPI1 TPM1 TPM3 TPM4 TPMT TPP2 TPR TPT1 TRA2B TRAM1 TRAP1 TRIM16 TRIM22 TRIM28 TRIO TRIOBP TRMT10C TRMT1L TRMT6 TRMT61A TRPV2 TSFM TSLIG1 TSN TSPO TSPYL1 TSR1 TSSC4 TTI1 TTLL12 TUBA1B TUBB TUBB2A TUBB2B TUBB3 TUBB4B TUBB6 TUBB8 TUFM TUT7 TWF1 TWF2 TXN TXNDC12 TXNDC17 TXNDC5 TXNDC9 TXNL1 TXNRD1 TYMP U2AF2 U2SURP UAP1 UBA2 UBA6 UBAP2L UBE2E1 UBE2H UBE2L3 UBE2M UBE2O UBE2V2 UBE2Z UBFD1 UBLCP1 UBTF UBXN4 UBXN7 UCHL1 UCHL3 UFM1 UFSP2 UGGT1 UGP2 UHRF2 UPF1 UPF2 UPF3B UQCRB USO1 USP10 USP14 USP15 USP39 USP5 USP7 UTP14A UTP15 UTP18 UTP20 UTP25 UTP3 UTP4 UTRN VAMP8 VAPB VARS1 VAV2 VCL VCP VDAC1 VDAC2 VDAC3 VIM VKORC1 VPS35 VPS35L VPS45 VTA1 WAC WAPL WASHC5 WASL WBP11 WBP2 WBP4 WDR1 WDR12 WDR18 WDR3 WDR33 WDR36 WDR43 WDR44 WDR46 WDR5 WDR74 WDR75 WDR82 WIPF1 WIPF2 WIZ WLS WNK1 WNK2 WTAP XPC XPO1 XPOT XRCC1 YAP1 YARS1 YARS2 YBX1 YBX3 YIF1A YIPF5 YLPM1 YME1L1 YRDC YTHDC1 YTHDF1 YTHDF2 YTHDF3 YWHAH YWHAQ YWHAZ ZC3H11A ZC3H18 ZC3H4 ZC3HAV1L ZC3HC1 ZFAND6 ZFP36L1 ZFR ZHX3 ZMPSTE24 ZMYM2 ZMYND8 ZNF207 ZNF22 ZNF326 ZNF428 ZNF622 ZPR1 ZRANB2 ZYX
Column: 41598_2021_85342_MOESM3_ESM.xlsx-t-test_only-Gene_names; 41598_2021_85342_MOESM3_ESM.xlsx-t-test_only-Gene_names_1
Caption: therapeutic strategies. We have previously identified a subset of genes (including EVI1, located at 3q**2**)  Supplementary Information 3

Genes (2026): AAAS AAMP AAR2 AASS AATF ABCC4 ABCE1 ABCF2 ABHD14B ABRAXAS2 ACACA ACAD9 ACADM ACAT1 ACAT2 ACBD3 ACIN1 ACLY ACO1 ACOT8 ACOT9 ACSL1 ACSL3 ACSL4 ACSS2 ACTBL2 ACTN1 ACTN4 ACTR1A ACTR2 ACTR3 ACYP1 ADAR ADD3 ADH5 ADK ADNP ADPGK ADPRS ADSL AFAP1L2 AFDN AFF4 AFG3L2 AGA AGK AGL AGO2 AGPAT1 AGPS AHCTF1 AHCY AHNAK AHSA1 AIDA AIFM1 AIMP1 AK3 AK4 AKAP1 AKAP12 AKAP17A AKAP8L AKR1A1 AKR1B1 AKR7A2 AKT2 ALAD ALCAM ALDH1A2 ALDH1A3 ALDH1B1 ALDH1L1 ALDH2 ALDH3A2 ALDH6A1 ALDH7A1 ALDH9A1 ALDOA ALDOC ALG5 ALYREF AMPD2 ANKRD17 ANKRD28 ANLN ANP32A ANPEP ANXA1 ANXA11 ANXA3 ANXA4 ANXA5 ANXA6 ANXA7 AP1B1 AP1G1 AP2A2 AP2B1 AP3B1 AP3D1 AP3M1 APAF1 APEH API5 APIP APMAP APOBEC3C APOL2 APPL1 ARCN1 ARF4 ARF5 ARFGAP1 ARFGAP3 ARFGEF2 ARFRP1 ARGLU1 ARHGAP18 ARHGAP29 ARHGDIB ARHGEF2 ARHGEF7 ARIH1 ARL1 ARL3 ARL6IP4 ARL6IP5 ARPC1A ARPC2 ARPC3 ARPC5 ARPC5L ARRB1 ASAP1 ASPH ASS1 ATAD3A ATG3 ATIC ATP2A2 ATP2C1 ATP5MF-PTCD1 ATP5MG ATP5MK ATP5PO ATP6V0D1 ATP6V1B2 ATXN10 ATXN2 AUP1 B2M BAIAP2 BAIAP2L1 BANF1 BAZ1B BCAP29 BCAT1 BCAT2 BCL10 BCL2L1 BCLAF1 BDH2 BICC1 BLM BLVRA BLVRB BMS1 BOP1 BPNT2 BRD2 BRD4 BRI3BP BRIX1 BSG BST2 BTF3 BUD23 BZW1 C1QBP C6orf132 CA2 CACYBP CALD1 CALR CALU CAND1 CAP1 CAPG CAPRIN1 CAPZA2 CAPZB CARHSP1 CARMIL1 CARS1 CARS2 CASK CASP3 CASP4 CASP6 CASP7 CASP8 CAST CAV1 CAVIN1 CAVIN2 CBFB CBR1 CBR3 CBX3 CCAR2 CCDC124 CCDC86 CCDC93 CCDC9B CCNK CCT3 CCT4 CCT5 CCT6A CCT7 CCT8 CD151 CD2AP CD40 CD44 CD46 CD47 CD58 CD59 CD63 CD70 CD9 CDA CDC123 CDC23 CDC34 CDC40 CDC42BPB CDC42EP1 CDC50A CDC5L CDCP1 CDH2 CDK12 CDK2 CDK9 CDKN2AIP CDV3 CEBPZ CELF1 CENPB CENPV CEP170 CES2 CFDP1 CFL1 CFL2 CHCHD4 CHD4 CHERP CHORDC1 CHTOP CIAO1 CIAPIN1 CKAP4 CLASP1 CLCN7 CLDN1 CLGN CLIC3 CLIC4 CLIP1 CLIP2 CLPTM1 CLPX CLTA CLTB CLTC CMAS CMBL CMPK1 CMTR1 CMYA5 CNBP CNN2 CNN3 CNP CNPY3 COA7 COIL COL1A1 COL4A2 COLGALT1 COMMD2 COMT COPB1 COPB2 COPE COPG1 COPG2 COPS3 COPS8 CORO1C COX20 COX4I1 COX5A COX5B COX6B1 COXFA4 CPD CPNE1 CPNE3 CPNE7 CPPED1 CPQ CPSF3 CPSF6 CPSF7 CPT1A CPT2 CRIP1 CRIP2 CRMP1 CROCC CRYAB CRYZ CSDE1 CSE1L CSK CSRP1 CSRP2 CSTB CSTF1 CTCF CTH CTNNA1 CTNNA2 CTNND1 CTSA CTSB CTSD CTSS CTSZ CTTN CTU2 CUL1 CUL5 CUTA CWF19L1 CYB5R3 CYC1 CYFIP1 CYGB CYRIA CYRIB DAD1 DAPK3 DARS1 DARS2 DBI DBN1 DBNL DBT DCAF13 DCTN2 DCTN6 DCTPP1 DDAH2 DDB1 DDB2 DDOST DDRGK1 DDX10 DDX17 DDX18 DDX19A DDX20 DDX21 DDX23 DDX24 DDX27 DDX31 DDX39A DDX39B DDX42 DDX46 DDX5 DDX50 DDX52 DDX56 DDX6 DECR1 DEGS1 DEK DENR DFFA DGKA DHCR7 DHRS1 DHRS7B DHX30 DIAPH2 DIDO1 DIMT1 DIS3 DKC1 DLAT DLD DLG1 DLGAP4 DNAJA1 DNAJA2 DNAJB11 DNAJB4 DNAJC10 DNAJC11 DNAJC2 DNAJC21 DNAJC5 DNAJC9 DNM1L DNM2 DNMT1 DNTTIP2 DOCK4 DOCK9 DPF2 DPM1 DPP9 DPYSL2 DPYSL3 DSG2 DSTN DTD1 DTX3L DTYMK DUS3L DUSP3 DUT DYNC1H1 DYNC1I2 DYNC1LI2 DYNLL1 DYNLT1 DYSF EBNA1BP2 EBP ECE1 ECHDC1 ECHS1 ECI2 EDIL3 EEA1 EEF1D EEF2 EEFSEC EFTUD2 EGFR EHD1 EHD2 EHD4 EI24 EIF2A EIF2B1 EIF2B3 EIF2B5 EIF2S2 EIF3A EIF3B EIF3D EIF3G EIF3I EIF3J EIF3K EIF4A2 EIF4B EIF4EBP1 EIF4G1 EIF4G3 EIF5 EIF5B EIF6 ELAC2 ELAVL1 ELOA ELOB ELOC ELOVL5 EMC7 EMD EMG1 EML2 EML4 ENO2 ENOPH1 ENSA EPB41L2 EPB41L3 EPDR1 EPHB2 EPHX1 EPRS1 EPS15L1 EPS8 EPS8L2 ERAP2 ERGIC3 ERH ERLIN2 ESD ESF1 ESYT1 ESYT2 ETF1 ETFB EWSR1 EXOSC1 EXOSC10 EXOSC2 EXOSC3 EXOSC4 EXOSC5 EXOSC7 EXOSC8 EXOSC9 EZR FABP5 FADS2 FADS3 FAF1 FAF2 FAH FAHD1 FAM114A1 FAM120A FAM177A1 FAM3C FARSB FAS FASN FBLIM1 FBXO22 FDFT1 FDPS FDXR FECH FERMT2 FH FHL2 FIP1L1 FKBP10 FKBP2 FKBP3 FKBP4 FKBP5 FKBP8 FLII FLNA FLNB FLNC FLOT1 FLOT2 FMNL1 FMNL2 FN1 FNBP1L FNDC3A FNDC3B FNTA FOSL2 FOXK1 FPR1 FRG1 FSCN1 FSTL1 FTL FTSJ3 FUBP3 FUCA1 FUS FXR1 FXR2 G3BP2 G6PD GAA GALE GALK1 GALNT10 GALNT2 GALNT3 GALNT7 GANAB GAPVD1 GART GATD3 GBE1 GBP1 GBP2 GCA GCLC GCLM GCN1 GCSH GDI2 GEMIN5 GFM1 GFPT1 GFPT2 GGCX GGH GHDC GIGYF2 GIPC1 GJA1 GLB1 GLG1 GLMN GLO1 GLOD4 GLS GMDS GMFB GMPPA GMPPB GMPR GMPS GNAI2 GNAS GNB1 GNB1L GNB4 GNE GNG12 GNL1 GNL2 GNL3 GNPDA1 GNPNAT1 GNS GOLT1B GORASP2 GOT1 GOT2 GPAA1 GPALPP1 GPATCH4 GPD2 GPI GPN1 GPRC5A GPRC5C GPX1 GRB2 GRHPR GRSF1 GRWD1 GSDME GSPT1 GSR GSTO1 GTF2B GTF2F1 GTF2F2 GTF2H1 GTF2I GTF3C4 GTPBP4 GYG1 GYPC GYS1 H1-0 H1-1 H1-10 H1-2 H1-5 H2AX H3-7 H3C15 H4C1 HACD3 HACL1 HACL2 HADH HADHA HADHB HAGH HCFC1 HDAC1 HDAC2 HDAC6 HDGF HDGFL2 HDLBP HEATR1 HEBP1 HEBP2 HEPH HERC4 HEXA HEXB HIBCH HINT2 HK1 HK2 HLA-A HLA-B HLA-C HLA-G HM13 HMBS HMGA1 HMGA2 HMGB3 HMGCL HNRNPA3 HNRNPAB HNRNPC HNRNPD HNRNPDL HNRNPF HNRNPH2 HNRNPH3 HNRNPK HNRNPL HNRNPM HNRNPR HNRNPU HNRNPUL1 HP1BP3 HRAS HSD17B12 HSD17B4 HSD17B7 HSDL2 HSP90AB1 HSP90B1 HSPA14 HSPA2 HSPA4 HSPA4L HSPA8 HSPA9 HSPB1 HSPBP1 HSPD1 HSPE1 HSPE1-MOB4 HSPH1 HUWE1 HYOU1 IARS1 IARS2 ICAM1 IDH2 IDI1 IFI16 IFI35 IFIT1 IFIT3 IFIT5 IFITM3 IGF2BP1 IGF2BP3 IGF2R IGFBP7 IK IL1A IL1B ILF3 IMMT IMP4 IMPA1 IMPDH1 IMPDH2 INF2 INPP1 INTS12 INTS13 IPO11 IPO5 IPO9 IQGAP1 IRF9 ISCU ISG15 ISOC2 IST1 ISYNA1 ITCH ITGA11 ITGA2 ITGA3 ITGAV ITGB1 ITGB4 ITGB5 ITGB6 ITPA ITPK1 ITPRID2 IVD IWS1 JMJD6 JPT1 JUP KANK2 KARS1 KCTD12 KDM1A KHDRBS1 KHSRP KIF20B KIF2A KIF3A KIF3B KIF5B KIFC1 KLC1 KLC4 KLRG2 KPNA1 KPNA2 KPNA3 KPNA4 KPNB1 KRI1 KRR1 KRT18 KYAT3 LACC1 LACTB2 LAMB1 LAMB2 LAMB3 LAMP1 LANCL1 LAP3 LARP1 LARP4 LARP4B LARP7 LARS1 LBR LCP1 LDHA LDHB LEMD2 LETM1 LGALS1 LGALS3BP LGALS8 LIG3 LIPA LLGL1 LLPH LMAN1 LMCD1 LMF2 LMNA LMO7 LONP1 LPCAT2 LPP LPXN LRPPRC LRRFIP1 LSG1 LSM14A LSM14B LSM4 LTA4H LUC7L LUC7L2 LUC7L3 LXN LYAR LYPLAL1 MACF1 MACROH2A1 MAGED2 MAGOHB MAGT1 MAK16 MAP1B MAP1S MAP2K1 MAP2K4 MAP3K3 MAP4 MAP4K4 MAP4K5 MAPK1 MAPK15 MAPK3 MAPRE1 MARCKS MARCKSL1 MAT2B MATR3 MAX MBOAT7 MCCC2 MCM2 MCM3 MCM4 MCM5 MCM6 MCM7 MCMBP MCTS1 MDH2 ME1 ME2 MECP2 MED20 MELTF MEMO1 MEPCE MESD METAP1 METTL2B MFAP1 MGLL MGST3 MIA3 MICAL1 MICALL1 MICOS13 MIF MKI67 MKNK1 MLEC MLH1 MME MMGT1 MMUT MOCS3 MOGS MPC2 MPHOSPH10 MPRIP MPST MPZL1 MRC2 MRE11 MRGBP MRI1 MRPL1 MRPL19 MRPL2 MRPL3 MRPL30 MRPL37 MRPL38 MRPL39 MRPL45 MRPL58 MRPS12 MRPS22 MRPS25 MRPS27 MRPS31 MRPS9 MRTO4 MSH2 MSH6 MSN MT-ND1 MTA1 MTA2 MTAP MTCH2 MTDH MTHFD1 MTHFD1L MTIF2 MTPN MTREX MVP MX1 MYADM MYBBP1A MYDGF MYEF2 MYH14 MYH9 MYL6 MYL9 MYLK MYO1B MYO1C MYO6 MYOF NAA10 NAA15 NAA25 NABP2 NACA NACC1 NADK2 NAE1 NAGK NAMPT NANS NAP1L1 NAP1L4 NAPA NARS1 NASP NAT10 NAT14 NAXE NBN NCAM1 NCAPD2 NCBP1 NCEH1 NCLN NCOA5 NCOR1 NCOR2 NCSTN NDRG1 NDRG3 NDUFA10 NDUFA12 NDUFA13 NDUFA5 NDUFA9 NDUFAF1 NDUFB3 NDUFS1 NDUFS4 NDUFV1 NECAP2 NECTIN2 NEDD4L NEGR1 NELFE NEMF NEXN NF2 NFATC2IP NFKB1 NFKB2 NFXL1 NHSL3 NIBAN1 NIBAN2 NIFK NIP7 NIPSNAP3A NIT2 NKAP NKRF NLE1 NLRP2 NMD3 NME1-NME2 NMI NMT1 NOC2L NOC3L NOL10 NOL11 NOL8 NOL9 NOLC1 NOM1 NOP14 NOP2 NOP56 NOP58 NPC1 NPC2 NPEPL1 NPEPPS NPLOC4 NPM1 NPM3 NQO1 NRCAM NRDC NSA2 NSDHL NSF NSFL1C NSUN2 NT5C2 NT5E NUBP1 NUCKS1 NUCLEOLIN NUDT5 NUFIP2 NUMA1 NUMBL NUP133 NUP153 NUP155 NUP160 NUP205 NUP210 NUP214 NUP37 NUP42 NUP54 NUP58 NUP62 NUP88 NUP93 NUP98 NUTF2 NXN OAS2 OAS3 OAT OCIAD1 OCIAD2 ODR4 OGA OGDH OGFOD1 OGFR OGT OLA1 OPA1 OSBP OSBPL10 OSBPL3 OSBPL8 OTUD4 OXCT1 OXSM OXSR1 P3H1 P4HA1 P4HA2 P4HB PA2G4 PABPC4 PACSIN2 PAFAH1B1 PAFAH1B3 PAICS PAK1IP1 PAK2 PAK4 PALLD PALM PALM2AKAP2 PAPOLA PAPSS2 PARD3 PARD6B PARK7 PARP1 PARP14 PARP9 PARVA PAWR PAX8 PAXX PBK PBXIP1 PCBD1 PCBP1 PCCA PCCB PCK2 PCMT1 PCNA PCNP PCYT2 PDCD11 PDCD6IP PDHA1 PDHB PDHX PDIA3 PDIA4 PDIA5 PDLIM1 PDLIM2 PDLIM4 PDLIM5 PDLIM7 PDP1 PDPR PDS5A PDS5B PDXDC1 PDXK PDXP PEA15 PEBP1 PEF1 PELP1 PFAS PFDN5 PFKL PFKM PFKP PFN1 PFN2 PGAM1 PGAM5 PGD PGLS PGM1 PGM2 PGM3 PGP PGRMC1 PGRMC2 PHACTR4 PHB1 PHB2 PHC3 PHF14 PHF3 PHF6 PHGDH PHLDB2 PHPT1 PI4K2A PICALM PIEZO1 PIK3C3 PIN1 PIP4K2C PITPNA PITRM1 PKM PKP2 PLAA PLAUR PLCB4 PLCG1 PLCG2 PLD3 PLEC PLIN3 PLOD1 PLOD2 PLOD3 PLP2 PLRG1 PLS1 PLS3 PLSCR1 PLXNB2 PML PMPCA PMVK PNISR PNN PNP PNPLA4 PNPO PNPT1 POFUT1 POGLUT1 POGLUT3 POLA1 POLA2 POLD1 POLD2 POLD3 POLR1A POLR1F POLR2H POP1 POR PPA1 PPA2 PPAT PPIB PPID PPIF PPIL1 PPIL4 PPME1 PPP1CA PPP1CB PPP1CC PPP1R13L PPP1R7 PPP2CB PPP2R1A PPP2R2A PPP2R5D PPP4C PPP4R3A PPP5C PPP6R1 PPP6R3 PPWD1 PRCC PRCP PRDX3 PRDX4 PRDX5 PRDX6 PREB PREP PRKAA1 PRKAB1 PRKAG1 PRKAR1A PRKCA PRKCD PRKDC PRKRA PRMT1 PRMT3 PRMT5 PROCR PRP4K PRPF19 PRPF3 PRPF38B PRPF4 PRPF40A PRPF6 PRPF8 PRPS1 PRPS2 PRPSAP1 PRPSAP2 PRRC2A PRRC2C PSAP PSIP1 PSMA2 PSMA3 PSMA4 PSMA5 PSMA6 PSMB1 PSMB2 PSMB6 PSMB7 PSMC3 PSMC4 PSMC5 PSMC6 PSMD1 PSMD11 PSMD2 PSMD3 PSMD4 PSMD5 PSMD7 PSMD8 PSME1 PSME2 PSME4 PSMG1 PSMG2 PSPC1 PSPH PTBP1 PTBP3 PTCD3 PTDSS1 PTDSS2 PTGES3 PTGIS PTGR1 PTK7 PTPN1 PTPN11 PTPN12 PTPN2 PTPN23 PTRH2 PUDP PUF60 PUM3 PURA PURB PUS7 PXDN PXN PYCR1 PYCR2 PYGB PYM1 QDPR QKI QNG1 QPRT RAB10 RAB11FIP1 RAB1B RAB21 RAB23 RAB32 RAB34 RAB35 RAB3GAP1 RAB5A RAB5B RAB5C RAB5IF RAB6A RAB7A RAB8A RABGGTB RABL6 RAC2 RACK1 RAD21 RAD23B RAD50 RAE1 RAI14 RALA RALB RALY RAN RANBP1 RANBP2 RANBP3 RANGAP1 RAP1B RAP1GDS1 RAP2C RAPH1 RARS1 RBBP4 RBBP6 RBM10 RBM12 RBM12B RBM14 RBM17 RBM22 RBM25 RBM26 RBM27 RBM28 RBM3 RBM33 RBM39 RBM7 RBMS1 RBMS2 RBP1 RCC1 RCL1 RDH11 RDH14 RECQL REEP4 REPIN1 RETSAT RFC1 RFC4 RFTN1 RFXAP RHEB RHOC RHOF RHOT1 RHOT2 RIC8A RIF1 RIGI RIMOC1 RIOK1 RIOK3 RIPOR1 RLIG1 RMDN3 RNASEH2A RNF114 RNF20 RNF213 RNF5 RNH1 RNMT RNPEP RNPS1 RO60 ROMO1 RPA1 RPL10 RPL11 RPL15 RPL18 RPL19 RPL21 RPL22 RPL24 RPL27A RPL28 RPL29 RPL3 RPL31 RPL32 RPL35A RPL36AL RPL37 RPL38 RPL4 RPL5 RPL6 RPL7 RPL8 RPL9 RPLP1 RPLP2 RPP40 RPRD2 RPS14 RPS15A RPS17 RPS18 RPS19 RPS2 RPS21 RPS23 RPS24 RPS25 RPS27 RPS28 RPS29 RPS3 RPS4X RPS6 RPS7 RPS8 RPSA RRAD RRAS RRAS2 RRBP1 RRM1 RRM2B RRP1 RRP12 RRP15 RRP1B RRP8 RRP9 RSF1 RSL1D1 RSL24D1 RSRC2 RSU1 RTCA RTF1 RTF2 RTN3 RTN4 RTN4IP1 RUVBL2 RWDD1 RYBP S100A10 S100A11 S100A16 S100A6 SAE1 SAFB SAFB2 SAMD1 SAMD9 SAP30BP SART1 SART3 SCAF1 SCAF11 SCAF4 SCAMP1 SCAMP2 SCAMP3 SCAMP4 SCARB2 SCFD1 SCP2 SCRN2 SCYL1 SCYL2 SDCBP SDHA SEC11A SEC13 SEC22B SEC23B SEC24A SEC24D SEC61B SEC62 SEC63 SEH1L SELENOI SERPINB1 SERPINB2 SERPINB6 SERPINB8 SETD7 SF1 SF3A1 SF3A2 SF3A3 SF3B1 SF3B2 SF3B4 SF3B5 SFPQ SFSWAP SGPL1 SGPP1 SH3BGRL SH3GL1 SH3GLB1 SH3GLB2 SH3KBP1 SHFL SHMT1 SHMT2 SIPA1L1 SLAIN2 SLC12A2 SLC16A3 SLC16A7 SLC1A4 SLC1A5 SLC25A1 SLC25A13 SLC25A22 SLC25A24 SLC25A3 SLC25A5 SLC25A6 SLC26A2 SLC2A1 SLC35F2 SLC38A1 SLC38A2 SLC38A5 SLC39A7 SLC3A2 SLC44A1 SLC44A2 SLC7A5 SLC9A1 SLFN5 SLK SLTM SMAD3 SMARCA5 SMARCC2 SMC1A SMC2 SMC3 SMC4 SMCHD1 SMG1 SMNDC1 SMPD4 SMYD5 SND1 SNRNP200 SNRNP40 SNRPA1 SNRPB2 SNRPD3 SNRPE SNTB1 SNW1 SNX1 SNX12 SNX2 SNX3 SNX5 SNX9 SOAT1 SOD1 SOD2 SON SORD SORT1 SP100 SPARC SPART SPATS2 SPATS2L SPCS1 SPECC1 SPOUT1 SPR SPTAN1 SPTBN1 SQOR SQSTM1 SRBD1 SRC SRFBP1 SRI SRM SRP14 SRP54 SRP68 SRP9 SRPK1 SRPK2 SRPRA SRPRB SRRM1 SRRM2 SRRT SRSF11 SRSF4 SRSF5 SRSF6 SRSF9 SSBP1 SSR4 SSRP1 STAM STAM2 STAMBP STAT1 STAT2 STAT3 STAU1 STEAP3 STK10 STK24 STK39 STK4 STMN1 STMN2 STOM STRAP STT3A STX6 STX7 STXBP1 SUB1 SUCLA2 SUCLG1 SUGT1 SUMF2 SUN1 SUN2 SUPT16H SUPT4H1 SUPT5H SUPT6H SUPV3L1 SURF6 SYNCRIP SYNJ2 SYNPO SYPL1 TACC3 TACO1 TAF15 TAGLN TAGLN2 TAMM41 TAOK1 TAP1 TAP2 TAPBP TARDBP TARS1 TBC1D10A TBC1D15 TBC1D23 TBCD TBCE TBK1 TBL1XR1 TBL2 TBL3 TCEA1 TCERG1 TCOF1 TECR TES TEX10 TEX264 TF TFCP2 TFPI2 TGFB1I1 TGM2 TGOLN2 THAP5 THOC2 THOC3 THOC5 THOP1 THRAP3 THY1 TIAL1 TIGAR TIMM22 TIMM44 TIMM50 TIMM9 TJP1 TKT TLN1 TM7SF2 TM9SF3 TM9SF4 TMA16 TMCC3 TMCO1 TMED10 TMED8 TMEM11 TMEM126A TMEM165 TMEM192 TMEM205 TMEM214 TMEM245 TMEM263 TMEM87B TMF1 TMOD3 TMSB4X TMX2 TNFAIP2 TNPO1 TNPO3 TNRC6B TNS3 TOM1L2 TOMM34 TOMM40 TOMM70 TOP1 TOP1MT TOR1AIP1 TOR1AIP2 TP53 TP53I11 TP53I3 TPD52L1 TPD52L2 TPI1 TPM1 TPM3 TPM4 TPMT TPP2 TPR TPT1 TRA2B TRAM1 TRAP1 TRIM16 TRIM22 TRIM28 TRIO TRIOBP TRMT10C TRMT1L TRMT6 TRMT61A TRPV2 TSFM TSLIG1 TSN TSPO TSPYL1 TSR1 TSSC4 TTI1 TTLL12 TUBA1B TUBB TUBB2A TUBB2B TUBB3 TUBB4B TUBB6 TUBB8 TUFM TUT7 TWF1 TWF2 TXN TXNDC12 TXNDC17 TXNDC5 TXNDC9 TXNL1 TXNRD1 TYMP U2AF2 U2SURP UAP1 UBA2 UBA6 UBAP2L UBE2E1 UBE2H UBE2L3 UBE2M UBE2O UBE2V2 UBE2Z UBFD1 UBLCP1 UBTF UBXN4 UBXN7 UCHL1 UCHL3 UFM1 UFSP2 UGGT1 UGP2 UHRF2 UPF1 UPF2 UPF3B UQCRB USO1 USP10 USP14 USP15 USP39 USP5 USP7 UTP14A UTP15 UTP18 UTP20 UTP25 UTP3 UTP4 UTRN VAMP8 VAPB VARS1 VAV2 VCL VCP VDAC1 VDAC2 VDAC3 VKORC1 VPS35 VPS35L VPS45 VTA1 WAC WAPL WASHC5 WASL WBP11 WBP2 WBP4 WDR1 WDR12 WDR18 WDR3 WDR33 WDR36 WDR43 WDR44 WDR46 WDR5 WDR74 WDR75 WDR82 WIPF1 WIPF2 WIZ WLS WNK1 WNK2 WTAP XPC XPO1 XPOT XRCC1 YAP1 YARS1 YARS2 YBX1 YBX3 YIF1A YIPF5 YLPM1 YME1L1 YRDC YTHDC1 YTHDF1 YTHDF2 YTHDF3 YWHAH YWHAQ YWHAZ ZC3H11A ZC3H18 ZC3H4 ZC3HAV1L ZC3HC1 ZFAND6 ZFP36L1 ZFR ZHX3 ZMPSTE24 ZMYM2 ZMYND8 ZNF207 ZNF22 ZNF326 ZNF428 ZNF622 ZPR1 ZRANB2 ZYX
Column: 41598_2021_85342_MOESM3_ESM.xlsx-t-test_only-Gene_names_check
Caption: therapeutic strategies. We have previously identified a subset of genes (including EVI1, located at 3q**2**)  Supplementary Information 3

Paper: PMC7973504 (part 2 of 2)
